Gene lists read by software from the paper's tables and supplementary files (Rummagene). Names were converted to human gene symbols, whatever the organism studied; row order is not kept.

Genes (399): AACS AARS1 ACADVL ACP2 ACSS1 AKAP17A AKAP19 AKR1A1 ALG12 ALG2 ALG5 ANXA6 AP3D1 ARCN1 ARF1 ARF4 ARFGAP1 ARFGAP3 ARFGEF3 ARHGEF37 ARL1 ARMCX3 ARRDC3 ASB3 ATG13 ATP2A2 ATP8B1 ATP8B2 AZI2 B9D1 BET1 BHLHA15 BTN3A3 C17orf100 CADPS2 CALCB CALR CALU CANX CBX4 CBY1 CCDC163 CCDC181 CCNC CCNYL1 CCPG1 CDC6 CDK2AP2 CDK5RAP3 CDR2 CDRT4 CEBPG CETN2 CHPF CISD2 CKAP4 CLCC1 CNN2 COG3 COPA COPB1 COPB2 COPE COPG1 CPEB3 CREB3 CREB3L2 CRELD2 CTH DAD1 DAP DDOST DDX49 DERL2 DERL3 DHDDS DNAJB11 DNAJB9 DNAJC10 DNAJC12 DNAJC25 DNAJC3 DPAGT1 DSTN EDEM1 EDEM2 EDEM3 EEF1AKMT3 EIF2AK3 EMC9 ENTPD7 ENTREP1 EPRS1 ERLEC1 ERO1B ERP44 FAM174B FAM177A1 FAM3C FANCG FBN2 FBXO16 FICD FKBP10 FKBP11 FKBP14 FKBP1A FKBP2 FNDC3A FNDC3B FTSJ1 GABARAPL1 GALK2 GAP43 GFPT1 GLRX GLT8D1 GMPPA GMPPB GOLGA2 GOLGA3 GOLGA5 GOLGB1 GOLPH3L GORASP2 GOSR2 GPHRA GRK4 HBS1L HDLBP HERPUD1 HID1 HK2 HM13 HMGCS1 HOXA11 HRK HSD17B4 HSP90B1 HSPA13 HSPA5 HYOU1 IDE IKBIP IMPDH1 JMJD6 KATNB1 KCNK6 KDELR2 KDELR3 KIAA0513 KIZ KLF15 KRT18 KRT8 LARP1B LIMA1 LIPA LMAN1 LMAN2 LOX LRRC59 LRRTM2 LTK MACO1 MAGT1 MAN1A1 MANF MBNL2 MCFD2 MCTP2 MESD MGAT1 MGAT2 MIA3 MINDY1 MIS12 MLEC MMP13 MOGS MORF4L2 MPC1 MRPL22 MSTO1 MTDH MTFR1 MTHFD2 MYADM MYDGF N4BP2 NANS NEDD4L NFXL1 NHSL1 NIPAL3 NOMO2 NUCB1 NUCB2 NUS1 ODR4 OLIG2 ORAI2 OS9 OSBP OSTC P3H1 P4HB PAIP2B PAPSS2 PARM1 PDE4DIP PDGFRL PDIA3 PDIA4 PDIA5 PDIA6 PDXK PGM3 PIGH PITPNM1 PLOD1 PLOD3 PLPP5 PLPP6 PPIB PRDX4 PREB PRRC1 PRSS16 PSAT1 PYCR1 QPCTL RAB1A RAB24 RAB39B RAB3D RABAC1 RAD9A RCN1 RFC1 RGS16 RHOQ RNASE4 RNASEH1 RNF113A RPL36AL RPN1 RPN2 RRBP1 RRP12 RUSF1 RWDD2A SARAF SCFD1 SDF2L1 SEC11C SEC13 SEC22B SEC23A SEC23B SEC24C SEC24D SEC31A SEC61A1 SEC61B SEC61G SEC62 SEC63 SEL1L SELENOK SELENOM SELENOS SERP1 SETD7 SF3B5 SFXN3 SHC1 SHCBP1 SHMT2 SIL1 SLC10A7 SLC1A4 SLC22A31 SLC25A42 SLC2A3 SLC30A5 SLC30A7 SLC31A2 SLC33A1 SLC35B1 SLC35D4 SLC35E1 SLC38A10 SLC39A14 SLC39A7 SLC50A1 SLC52A2 SLC67A2 SLC6A9 SLC7A1 SLC7A11 SLC7A5 SLC9D1 SLFN11 SMIM14 SND1 SPCS2 SPCS3 SPRYD3 SRP19 SRP54 SRP68 SRP72 SRPRA SRPRB SSR1 SSR2 SSR3 SSR4 ST6GALNAC4 STARD5 STC2 STOX2 STT3A STX3 STX5 SUCO SULF1 SURF4 SYTL1 SYVN1 TBC1D30 TBL2 TCEAL8 TCEAL9 TFG TIFA TIMM17A TM9SF1 TM9SF2 TMBIM1 TMED10 TMED2 TMED3 TMED5 TMED7 TMED9 TMEM120B TMEM132E TMEM165 TMEM214 TMEM243 TMEM263 TMEM39A TMEM45A TMF1 TRAM1 TRIB3 TRIM27 TRIM5 TSPAN13 TSPYL2 TTC17 TTC7B TTLL7 TVP23B TVP23C TVP23C-CDRT4 TXNDC11 TXNDC15 TXNDC5 UAP1 UBA5 UBE2J1 UBE2O UBXN4 UFL1 UFM1 UGDH UGGT1 USO1 VCP WARS1 WFS1 WIPI1 XBP1 XK XPOT YIPF2 YIPF5 YKT6 ZNF184 ZNF3 ZNF526 ZNF540 ZNF622 ZNF70 ZNF778 ZNF841
Column: pbio.3001569.s011.xlsx-All_genes_up_in_HEK_XBP1s-S11_Data_List_of_all_genes_that_were_upregulated_in_HEK293DAX_cells_for_XBP1s_vs_Basal
Caption: HEK293DAX cells (note that the +ATF6 condition was not tested in the previous study; **S11 Data**)  Transcriptome comparison of HEK293DAX cells and SupT1DAX cells.(XLSX)  Click here for additional data file

Genes (397): AACS AARS1 ACADVL ACP2 ACSS1 AKAP17A AKAP19 AKR1A1 ALG12 ALG2 ALG5 ANXA6 AP3D1 ARCN1 ARF1 ARF4 ARFGAP1 ARFGAP3 ARFGEF3 ARHGEF37 ARL1 ARMCX3 ARRDC3 ATG13 ATP2A2 ATP8B1 ATP8B2 AZI2 B9D1 BET1 BHLHA15 BTN3A3 C17orf100 CADPS2 CALCB CALR CALU CANX CBX4 CBY1 CCDC163 CCDC181 CCNC CCNYL1 CCPG1 CDC6 CDK2AP2 CDK5RAP3 CDR2 CDRT4 CEBPG CETN2 CHPF CISD2 CKAP4 CLCC1 CNN2 COG3 COPA COPB1 COPB2 COPE COPG1 CPEB3 CREB3 CREB3L2 CRELD2 CTH DAD1 DAP DDOST DDX49 DERL2 DERL3 DHDDS DNAJB11 DNAJB9 DNAJC10 DNAJC12 DNAJC25 DNAJC3 DPAGT1 DSTN EDEM1 EDEM2 EDEM3 EEF1AKMT3 EIF2AK3 EMC9 ENTPD7 ENTREP1 EPRS1 ERLEC1 ERO1B ERP44 FAM174B FAM177A1 FAM3C FANCG FBN2 FBXO16 FICD FKBP10 FKBP11 FKBP14 FKBP1A FKBP2 FNDC3A FNDC3B FTSJ1 GABARAPL1 GALK2 GAP43 GFPT1 GLRX GLT8D1 GMPPA GMPPB GOLGA2 GOLGA3 GOLGA5 GOLGB1 GOLPH3L GORASP2 GOSR2 GPHRA GRK4 HBS1L HDLBP HERPUD1 HID1 HK2 HM13 HMGCS1 HOXA11 HRK HSD17B4 HSP90B1 HSPA13 HSPA5 HYOU1 IDE IKBIP IMPDH1 JMJD6 KATNB1 KCNK6 KDELR2 KDELR3 KIAA0513 KIZ KLF15 KRT18 KRT8 LARP1B LIMA1 LIPA LMAN1 LMAN2 LOX LRRC59 LRRTM2 LTK MACO1 MAGT1 MAN1A1 MANF MBNL2 MCFD2 MCTP2 MESD MGAT1 MGAT2 MIA3 MINDY1 MIS12 MLEC MMP13 MOGS MORF4L2 MPC1 MRPL22 MSTO1 MTDH MTFR1 MTHFD2 MYADM MYDGF N4BP2 NANS NEDD4L NFXL1 NHSL1 NIPAL3 NUCB1 NUCB2 NUS1 ODR4 OLIG2 ORAI2 OS9 OSBP OSTC P3H1 P4HB PAIP2B PAPSS2 PARM1 PDE4DIP PDGFRL PDIA3 PDIA4 PDIA5 PDIA6 PDXK PGM3 PIGH PITPNM1 PLOD1 PLOD3 PLPP5 PLPP6 PPIB PRDX4 PREB PRRC1 PRSS16 PSAT1 PYCR1 QPCTL RAB1A RAB24 RAB39B RAB3D RABAC1 RAD9A RCN1 RFC1 RGS16 RHOQ RNASE4 RNASEH1 RNF113A RPL36AL RPN1 RPN2 RRBP1 RRP12 RUSF1 RWDD2A SARAF SCFD1 SDF2L1 SEC11C SEC13 SEC22B SEC23A SEC23B SEC24C SEC24D SEC31A SEC61A1 SEC61B SEC61G SEC62 SEC63 SEL1L SELENOK SELENOM SELENOS SERP1 SETD7 SF3B5 SFXN3 SHC1 SHCBP1 SHMT2 SIL1 SLC10A7 SLC1A4 SLC22A31 SLC25A42 SLC2A3 SLC30A5 SLC30A7 SLC31A2 SLC33A1 SLC35B1 SLC35D4 SLC35E1 SLC38A10 SLC39A14 SLC39A7 SLC50A1 SLC52A2 SLC67A2 SLC6A9 SLC7A1 SLC7A11 SLC7A5 SLC9D1 SLFN11 SMIM14 SND1 SPCS2 SPCS3 SPRYD3 SRP19 SRP54 SRP68 SRP72 SRPRA SRPRB SSR1 SSR2 SSR3 SSR4 ST6GALNAC4 STARD5 STC2 STOX2 STT3A STX3 STX5 SUCO SULF1 SURF4 SYTL1 SYVN1 TBC1D30 TBL2 TCEAL8 TCEAL9 TFG TIFA TIMM17A TM9SF1 TM9SF2 TMBIM1 TMED10 TMED2 TMED3 TMED5 TMED7 TMED9 TMEM120B TMEM132E TMEM165 TMEM214 TMEM243 TMEM263 TMEM39A TMEM45A TMF1 TRAM1 TRIB3 TRIM27 TRIM5 TSPAN13 TSPYL2 TTC17 TTC7B TTLL7 TVP23B TVP23C TVP23C-CDRT4 TXNDC11 TXNDC15 TXNDC5 UAP1 UBA5 UBE2J1 UBE2O UBXN4 UFL1 UFM1 UGDH UGGT1 USO1 VCP WARS1 WFS1 WIPI1 XBP1 XK XPOT YIPF2 YIPF5 YKT6 ZNF184 ZNF3 ZNF526 ZNF540 ZNF622 ZNF70 ZNF778 ZNF841
Column: pbio.3001569.s011.xlsx-All_genes_up_in_HEK_XBP1s-Unnamed_1

Genes (272): AACS ABAT ACADVL ADM2 ALG2 ANG ANXA2 ARCN1 ARF1 ARF4 ARFGAP3 ARL1 ARMCX3 ARSA ATOSB ATP6V1G2 B9D1 BET1 BHLHA15 BTN3A1 BTN3A2 BTN3A3 CALR CALU CANX CCDC163 CCNC CDC6 CDK2AP2 CHCHD2 CHI3L2 CHPF CHPF2 CKAP4 CLIC1 COG3 COPA COPB2 COPE COPG1 CORO1B CREB3 CREB3L2 CRELD2 CTBS CTSD CYTH4 DAD1 DDOST DERL2 DERL3 DNAJB11 DNAJB9 DNAJC10 DNAJC12 DNAJC25 DNAJC3 DORIP1 DQX1 DSTN DUSP16 DYRK4 ECI2 EDEM1 EDEM2 EFNA1 EIF2AK3 EML2 EMP3 ENTPD7 ERLEC1 ERO1B ERP44 FAH FAM174B FAM3C FBXO16 FERMT3 FGFBP2 FICD FKBP11 FKBP14 FKBP1A FKBP2 FLNA FNDC3A FNDC3B FTSJ1 FZD2 GABARAPL1 GALK2 GFPT1 GMPPA GMPPB GOLGA2 GOLGA5 GOLGB1 GOLPH3L GORASP2 HBP1 HCST HERPUD1 HID1 HM13 HSD17B4 HSD17B8 HSP90B1 HSPA13 HSPA5 HYOU1 IDE IFI27L1 IL16 IL17RE ISG20 KCNK6 KDELR2 KIAA0513 LARP1B LAT LIME1 LIMK1 LMAN1 LMAN2 LMNA LRRC59 LYSMD3 MAGT1 MANF MBNL2 MCEE MCFD2 MEI1 MGAT2 MIA3 MLEC MOGS MSTO1 MTDH MTURN MYDGF MZB1 NANS NFXL1 NOMO2 NT5DC2 NUCB2 NUS1 OS9 OST4 OSTC P2RX1 P4HB PAIP2B PDE10A PDIA3 PDIA4 PDIA5 PDIA6 PDXK PGM3 PILRA PLCH2 PLOD3 PLPP5 PPIB PREB PRRC1 PTPRN2 QPCTL RAB1A RAB24 RABAC1 RNASE4 RNF181 RPL36AL RPN1 RPN2 RRBP1 RUSF1 RWDD2A S100A4 S100A6 SDCBP2 SDF2L1 SEC11C SEC13 SEC23B SEC24C SEC24D SEC31A SEC61A1 SEC61B SEC61G SEC63 SELENOK SELENOM SELENOS SERP1 SF3B5 SGK3 SHC3 SIL1 SLC10A7 SLC1A4 SLC30A7 SLC33A1 SLC35B1 SLC35C1 SLC35D4 SLC38A10 SLC39A7 SMIM14 SMPD1 SND1 SNPH SPCS2 SPCS3 SRP19 SRP68 SRP72 SRPRA SRPRB SSR1 SSR2 SSR3 SSR4 ST6GALNAC4 STRA6 STT3A STX5 SURF4 SYTL1 SYVN1 TBL2 TCEAL9 TCTA TM9SF1 TMED10 TMED2 TMED5 TMED7 TMED7-TICAM2 TMED9 TMEM106A TMEM214 TMEM243 TMEM258 TMEM263 TMEM39A TMF1 TRADD TRAM1 TRIM16 TRIM5 TSPYL2 TVP23B TVP23C-CDRT4 TXNDC11 TXNDC15 TXNDC5 UFM1 UGDH USO1 WARS1 WDR45 WFS1 WIPI1 XBP1 YIF1B YIPF5 ZBTB7B
Column: pbio.3001569.s011.xlsx-All_genes_up_in_SupT1_XBP1s-S7_Data_List_of_all_genes_that_were_upregulated_in_SupT1DAX_cells_for_XBP1s_vs_Basal

Genes (272): AACS ABAT ACADVL ADM2 ALG2 ANG ANXA2 ARCN1 ARF1 ARF4 ARFGAP3 ARL1 ARMCX3 ARSA ATOSB ATP6V1G2 B9D1 BET1 BHLHA15 BTN3A1 BTN3A2 BTN3A3 CALR CALU CANX CCDC163 CCNC CDC6 CDK2AP2 CHCHD2 CHI3L2 CHPF CHPF2 CKAP4 CLIC1 COG3 COPA COPB2 COPE COPG1 CORO1B CREB3 CREB3L2 CRELD2 CTBS CTSD CYTH4 DAD1 DDOST DERL2 DERL3 DNAJB11 DNAJB9 DNAJC10 DNAJC12 DNAJC25 DNAJC3 DORIP1 DQX1 DSTN DUSP16 DYRK4 ECI2 EDEM1 EDEM2 EFNA1 EIF2AK3 EML2 EMP3 ENTPD7 ERLEC1 ERO1B ERP44 FAH FAM174B FAM3C FBXO16 FERMT3 FGFBP2 FICD FKBP11 FKBP14 FKBP1A FKBP2 FLNA FNDC3A FNDC3B FTSJ1 FZD2 GABARAPL1 GALK2 GFPT1 GMPPA GMPPB GOLGA2 GOLGA5 GOLGB1 GOLPH3L GORASP2 HBP1 HCST HERPUD1 HID1 HM13 HSD17B4 HSD17B8 HSP90B1 HSPA13 HSPA5 HYOU1 IDE IFI27L1 IL16 IL17RE ISG20 KCNK6 KDELR2 KIAA0513 LARP1B LAT LIME1 LIMK1 LMAN1 LMAN2 LMNA LRRC59 LYSMD3 MAGT1 MANF MBNL2 MCEE MCFD2 MEI1 MGAT2 MIA3 MLEC MOGS MSTO1 MTDH MTURN MYDGF MZB1 NANS NFXL1 NT5DC2 NUCB2 NUS1 OS9 OST4 OSTC P2RX1 P4HB PAIP2B PDE10A PDIA3 PDIA4 PDIA5 PDIA6 PDXK PGM3 PILRA PLCH2 PLOD3 PLPP5 PPIB PREB PRRC1 PTPRN2 QPCTL RAB1A RAB24 RABAC1 RNASE4 RNF181 RPL36AL RPN1 RPN2 RRBP1 RUSF1 RWDD2A S100A4 S100A6 SDCBP2 SDF2L1 SEC11C SEC13 SEC23B SEC24C SEC24D SEC31A SEC61A1 SEC61B SEC61G SEC63 SELENOK SELENOM SELENOS SERP1 SF3B5 SGK3 SHC3 SIL1 SLC10A7 SLC1A4 SLC30A7 SLC33A1 SLC35B1 SLC35C1 SLC35D4 SLC38A10 SLC39A7 SMIM14 SMIM33 SMPD1 SND1 SNPH SPCS2 SPCS3 SRP19 SRP68 SRP72 SRPRA SRPRB SSR1 SSR2 SSR3 SSR4 ST6GALNAC4 STRA6 STT3A STX5 SURF4 SYTL1 SYVN1 TBL2 TCEAL9 TCTA TM9SF1 TMED10 TMED2 TMED5 TMED7 TMED7-TICAM2 TMED9 TMEM106A TMEM214 TMEM243 TMEM258 TMEM263 TMEM39A TMF1 TRADD TRAM1 TRIM16 TRIM5 TSPYL2 TVP23B TVP23C-CDRT4 TXNDC11 TXNDC15 TXNDC5 UFM1 UGDH USO1 WARS1 WDR45 WFS1 WIPI1 XBP1 YIF1B YIPF5 ZBTB7B
Column: pbio.3001569.s011.xlsx-All_genes_up_in_SupT1_XBP1s-Unnamed_1

Genes (200): AACS ACADVL ALG2 ARCN1 ARF1 ARF4 ARFGAP3 ARL1 ARMCX3 B9D1 BET1 BHLHA15 BTN3A3 CALR CALU CANX CCDC163 CCNC CDC6 CDK2AP2 CHPF CKAP4 COG3 COPA COPB2 COPE COPG1 CREB3 CREB3L2 CRELD2 DAD1 DDOST DERL2 DERL3 DNAJB11 DNAJB9 DNAJC10 DNAJC12 DNAJC25 DNAJC3 DSTN EDEM1 EDEM2 EIF2AK3 ENTPD7 ERLEC1 ERO1B ERP44 FAM174B FAM3C FBXO16 FICD FKBP11 FKBP14 FKBP1A FKBP2 FNDC3A FNDC3B FTSJ1 GABARAPL1 GALK2 GFPT1 GMPPA GMPPB GOLGA2 GOLGA5 GOLGB1 GOLPH3L GORASP2 HERPUD1 HID1 HM13 HSD17B4 HSP90B1 HSPA13 HSPA5 HYOU1 IDE KCNK6 KDELR2 KIAA0513 LARP1B LMAN1 LMAN2 LRRC59 MAGT1 MANF MBNL2 MCFD2 MGAT2 MIA3 MLEC MOGS MSTO1 MTDH MYDGF NANS NFXL1 NOMO2 NUCB2 NUS1 OS9 OSTC P4HB PAIP2B PDIA3 PDIA4 PDIA5 PDIA6 PDXK PGM3 PLOD3 PLPP5 PPIB PREB PRRC1 QPCTL RAB1A RAB24 RABAC1 RNASE4 RPL36AL RPN1 RPN2 RRBP1 RUSF1 RWDD2A SDF2L1 SEC11C SEC13 SEC23B SEC24C SEC24D SEC31A SEC61A1 SEC61B SEC61G SEC63 SELENOK SELENOM SELENOS SERP1 SF3B5 SIL1 SLC10A7 SLC1A4 SLC30A7 SLC33A1 SLC35B1 SLC35D4 SLC38A10 SLC39A7 SMIM14 SND1 SPCS2 SPCS3 SRP19 SRP68 SRP72 SRPRA SRPRB SSR1 SSR2 SSR3 SSR4 ST6GALNAC4 STT3A STX5 SURF4 SYTL1 SYVN1 TBL2 TCEAL9 TM9SF1 TMED10 TMED2 TMED5 TMED7 TMED9 TMEM214 TMEM243 TMEM263 TMEM39A TMF1 TRAM1 TRIM5 TSPYL2 TVP23B TVP23C-CDRT4 TXNDC11 TXNDC15 TXNDC5 UFM1 UGDH USO1 WARS1 WFS1 WIPI1 XBP1 YIPF5
Column: pbio.3001569.s011.xlsx-HEK_and_SupT1_up_XBP1s-S7_Data_List_of_genes_upregulated_in_both_HEK293DAX_and_SupT1DAX_cells_for_XBP1s_vs_Basal

Genes (199): AACS ACADVL ALG2 ARCN1 ARF1 ARF4 ARFGAP3 ARL1 ARMCX3 B9D1 BET1 BHLHA15 BTN3A3 CALR CALU CANX CCDC163 CCNC CDC6 CDK2AP2 CHPF CKAP4 COG3 COPA COPB2 COPE COPG1 CREB3 CREB3L2 CRELD2 DAD1 DDOST DERL2 DERL3 DNAJB11 DNAJB9 DNAJC10 DNAJC12 DNAJC25 DNAJC3 DSTN EDEM1 EDEM2 EIF2AK3 ENTPD7 ERLEC1 ERO1B ERP44 FAM174B FAM3C FBXO16 FICD FKBP11 FKBP14 FKBP1A FKBP2 FNDC3A FNDC3B FTSJ1 GABARAPL1 GALK2 GFPT1 GMPPA GMPPB GOLGA2 GOLGA5 GOLGB1 GOLPH3L GORASP2 HERPUD1 HID1 HM13 HSD17B4 HSP90B1 HSPA13 HSPA5 HYOU1 IDE KCNK6 KDELR2 KIAA0513 LARP1B LMAN1 LMAN2 LRRC59 MAGT1 MANF MBNL2 MCFD2 MGAT2 MIA3 MLEC MOGS MSTO1 MTDH MYDGF NANS NFXL1 NUCB2 NUS1 OS9 OSTC P4HB PAIP2B PDIA3 PDIA4 PDIA5 PDIA6 PDXK PGM3 PLOD3 PLPP5 PPIB PREB PRRC1 QPCTL RAB1A RAB24 RABAC1 RNASE4 RPL36AL RPN1 RPN2 RRBP1 RUSF1 RWDD2A SDF2L1 SEC11C SEC13 SEC23B SEC24C SEC24D SEC31A SEC61A1 SEC61B SEC61G SEC63 SELENOK SELENOM SELENOS SERP1 SF3B5 SIL1 SLC10A7 SLC1A4 SLC30A7 SLC33A1 SLC35B1 SLC35D4 SLC38A10 SLC39A7 SMIM14 SND1 SPCS2 SPCS3 SRP19 SRP68 SRP72 SRPRA SRPRB SSR1 SSR2 SSR3 SSR4 ST6GALNAC4 STT3A STX5 SURF4 SYTL1 SYVN1 TBL2 TCEAL9 TM9SF1 TMED10 TMED2 TMED5 TMED7 TMED9 TMEM214 TMEM243 TMEM263 TMEM39A TMF1 TRAM1 TRIM5 TSPYL2 TVP23B TVP23C-CDRT4 TXNDC11 TXNDC15 TXNDC5 UFM1 UGDH USO1 WARS1 WFS1 WIPI1 XBP1 YIPF5
Column: pbio.3001569.s011.xlsx-HEK_and_SupT1_up_XBP1s-Unnamed_1

Genes (555): AACS AARS1 ACADVL ACOT9 ACSS1 ADAMTS17 ADM2 AIFM1 AK2 AKAP17A AKAP19 AKNA AKR1A1 ALDH4A1 ALG12 ALG2 ALG5 AMPD2 ANG ANKRD1 ANXA6 AP3D1 ARCN1 ARF1 ARF4 ARFGAP1 ARFGAP3 ARFGEF3 ARFIP2 ARG2 ARHGEF2 ARHGEF37 ARHGEF9 ARL1 ARL17A ARL17B ARMCX3 ARRDC3 ARRDC4 ASNS ATAD3A ATF3 ATF4 ATF7IP2 ATG13 ATP2A2 ATP8B2 AZI2 B4GALT2 B9D1 BCL2L2 BEST1 BHLHA15 BHLHE40 BLOC1S3 BORCS6 BRICD5 BTN3A3 C17orf100 C7orf57 CADPS2 CALCB CALR CALU CAMTA1 CANX CARS1 CBLB CBX4 CBX8 CBY1 CCDC163 CCDC174 CCDC181 CCDC86 CCN1 CCN2 CCNB1IP1 CCND2 CCNP CCPG1 CDC42EP1 CDC6 CDK2AP2 CDK5RAP3 CDR2 CEBPG CENPX CETN2 CHAC1 CHPF CISD2 CKAP4 CKS1B CLCC1 CLPTM1L CNN2 CNOT3 CNPY3 COASY COG3 COL14A1 COPA COPB1 COPB2 COPE COPG1 COPZ1 CREB3 CREB3L2 CREB5 CRELD1 CRELD2 CSGALNACT2 CSRP1 CTBP2 CTH CYB561 CYB5D1 CYCS DAD1 DAP DDIT3 DDIT4 DDOST DDX49 DERL2 DERL3 DHCR7 DHDDS DLX3 DNAJB11 DNAJB5 DNAJB9 DNAJC10 DNAJC12 DNAJC25 DNAJC3 DNAJC6 DPAGT1 DPM2 DPP9 DRC8 DSE DUSP16 DYRK4 EBNA1BP2 ECI2 EDEM1 EDEM2 EDEM3 EEF2K EHD1 EHD4 EIF2A EIF2AK3 EIF4EBP1 EMC9 EMD EML2 ENTPD7 ENTREP1 EPRS1 ERAP1 ERLEC1 ERO1B ERP29 ERP44 ESRP1 FAM174B FAM222A FAM3C FANCG FARSA FBXL6 FBXO16 FEZF1 FGF23 FICD FKBP10 FKBP11 FKBP14 FKBP1A FKBP2 FNDC3A FNDC3B FTSJ1 FZD2 GABARAPL1 GALK2 GCLC GFPT1 GLRX GMDS GMPPA GMPPB GOLGA2 GOLGA5 GOLGB1 GOLPH3L GORASP2 GOSR2 GOT1 GPC4 GPHRA GPT2 GRM8 GTPBP2 GZF1 H2BC18 HABP4 HACL2 HDLBP HERPUD1 HID1 HK2 HM13 HMCN2 HMG20B HMGCS1 HOXA11 HSD17B4 HSD17B7 HSP90B1 HSPA12A HSPA13 HSPA5 HYOU1 IDI1 IFRD1 IFT172 IMPDH1 ISOC2 JMJD6 KANK1 KATNB1 KCNK6 KDELR2 KDELR3 KIAA0513 KLF15 KRT18 KRT8 LARP1B LIPA LMAN1 LMAN2 LMCD1 LONP1 LOX LPAR3 LRRC45 LRRC59 LTBP4 LTK LYSMD3 MAGT1 MAN1A1 MANF MAP1B MBNL2 MCFD2 MCTP2 MCUR1 MED10 MED8 MESD MGAT2 MIA2 MIA3 MICAL2 MIF4GD MIS12 MLEC MMACHC MOGS MON1B MORF4L2 MPC1 MPV17L2 MRPL22 MRPS18B MSN MSTO1 MTDH MTFP1 MTFR1 MTHFD2 MVD MXD1 MYADM MYC MYDGF N4BP2 NANS NDRG1 NFKBIB NFXL1 NHP2 NHSL1 NIBAN1 NR4A2 NSDHL NSMCE4A NUCB1 NUCB2 NUS1 ODR4 OLIG2 OPTN ORAI2 OS9 OSBP OSBPL6 OSTC P3H1 P4HB PACSIN2 PAIP2B PARM1 PC PCDHGC3 PCK2 PDGFRL PDIA3 PDIA4 PDIA5 PDIA6 PDK2 PDXK PER1 PGM1 PGM3 PI4K2A PIGA PIGH PIM2 PITPNM1 PJA2 PKD2 PLA2G3 PLCD1 PLEKHA6 PLOD1 PLOD3 PLPP5 PNP POLR1E POU3F2 PPIB PPIL1 PPP1R15A PRDX4 PREB PRKCZ PRMT5 PRRC1 PRSS16 PSAT1 PSMA5 PSMC4 PSPH PTMA PYCR1 QPCTL RAB1A RAB24 RAB39B RAB3D RAB9B RABAC1 RAD9A RAPGEF2 RASSF1 RBM15B RCN1 REPS2 RGS16 RHOQ RNASE4 RNASEH1 RNF113A RNF128 RPL36AL RPN1 RPN2 RPS6KA2 RRBP1 RRP12 RUSF1 RWDD2A SARAF SCD SCYL1 SDF2L1 SDF4 SEC11C SEC13 SEC23B SEC24C SEC24D SEC31A SEC61A1 SEC61B SEC61G SEC63 SEL1L SELENOK SELENOM SELENOS SERP1 SESN2 SETD7 SETX SF3B5 SFXN3 SH3BGRL3 SHC1 SHCBP1 SHMT2 SIL1 SLC10A7 SLC1A4 SLC22A31 SLC2A3 SLC33A1 SLC35B1 SLC35D4 SLC38A10 SLC39A14 SLC39A7 SLC3A2 SLC50A1 SLC52A2 SLC67A2 SLC6A9 SLC7A1 SLC7A11 SLC7A5 SLC7A8 SLC9D1 SLFN11 SLFN13 SMIM14 SND1 SPCS2 SPCS3 SPRYD3 SRM SRP19 SRP54 SRP68 SRP72 SRPRA SRPRB SSR1 SSR2 SSR3 SSR4 ST6GALNAC4 STARD4 STARD5 STC2 STEAP3 STOX2 STT3A STX3 STX5 SUCO SULF1 SURF4 SYVN1 TARS3 TBC1D30 TBL2 TES TFG TIFA TIMM10B TIMM17A TIMM9 TJP2 TLL2 TM9SF1 TMBIM1 TMED10 TMED2 TMED3 TMED7 TMED7-TICAM2 TMED9 TMEM120A TMEM132E TMEM165 TMEM214 TMEM258 TMEM39A TMEM41B TMEM45A TMEM50B TMX2 TPM4 TPP2 TPT1 TRABD TRAM1 TRIB3 TRIM27 TRIM5 TRNP1 TSC22D3 TSPAN13 TSPYL2 TTC17 TUBB3 TUFT1 TVP23C TVP23C-CDRT4 TXNDC11 TXNDC15 TXNDC5 UAP1 UBA5 UBE2J1 UBE2O UBE2QL1 UFM1 UGDH UGGT1 USO1 VCP VEGFA WARS1 WFS1 WIPI1 XBP1 XPOT YARS1 YIF1A YIF1B ZBED3 ZBTB5 ZC3H7A ZFAND2A ZNF165 ZNF184 ZNF227 ZNF3 ZNF300 ZNF526 ZNF555 ZNF622 ZNF70 ZNF75D ZNF778
Column: pbio.3001569.s011.xlsx-All_genes_up_in_HEK_XBP1s_ATF6-S7_Data_List_of_all_genes_that_were_upregulated_in_HEK293DAX_cells_for_XBP1s_ATF6_vs_Basal

Genes (559): AACS AARS1 ACADVL ACOT9 ACSS1 ADAMTS17 ADM2 AIFM1 AK2 AKAP17A AKAP19 AKNA AKR1A1 ALDH4A1 ALG12 ALG2 ALG5 AMPD2 ANG ANKRD1 ANXA6 AP3D1 ARCN1 ARF1 ARF4 ARFGAP1 ARFGAP3 ARFGEF3 ARFIP2 ARG2 ARHGEF2 ARHGEF37 ARHGEF9 ARL1 ARL17A ARL17B ARMCX3 ARRDC3 ARRDC4 ASNS ATAD3A ATF3 ATF4 ATF7IP2 ATG13 ATP2A2 ATP8B2 AZI2 B4GALT2 B9D1 BCL2L2 BEST1 BHLHA15 BHLHE40 BLOC1S3 BORCS6 BRICD5 BTN3A3 C17orf100 C7orf57 CADPS2 CALCB CALR CALU CAMTA1 CANX CARS1 CBLB CBX4 CBX8 CBY1 CCDC163 CCDC174 CCDC181 CCDC86 CCN1 CCN2 CCNB1IP1 CCND2 CCNP CCPG1 CDC42EP1 CDC6 CDK2AP2 CDK5RAP3 CDR2 CEBPG CENPX CETN2 CHAC1 CHPF CISD2 CKAP4 CKS1B CLCC1 CLPTM1L CNN2 CNOT3 CNPY3 COASY COG3 COL14A1 COPA COPB1 COPB2 COPE COPG1 COPZ1 CREB3 CREB3L2 CREB5 CRELD1 CRELD2 CSGALNACT2 CSRP1 CTBP2 CTH CYB561 CYB5D1 CYCS DAD1 DAP DDIT3 DDIT4 DDOST DDX49 DERL2 DERL3 DHCR7 DHDDS DLX3 DNAJB11 DNAJB5 DNAJB9 DNAJC10 DNAJC12 DNAJC25 DNAJC3 DNAJC6 DPAGT1 DPM2 DPP9 DRC8 DSE DUSP16 DYRK4 EBNA1BP2 ECI2 EDEM1 EDEM2 EDEM3 EEF2K EHD1 EHD4 EIF2A EIF2AK3 EIF4EBP1 EMC9 EMD EML2 ENTPD7 ENTREP1 EPRS1 ERAP1 ERLEC1 ERO1B ERP29 ERP44 ESRP1 FAM174B FAM222A FAM3C FANCG FARSA FBXL6 FBXO16 FEZF1 FGF23 FICD FKBP10 FKBP11 FKBP14 FKBP1A FKBP2 FNDC3A FNDC3B FTSJ1 FZD2 GABARAPL1 GALK2 GARS1 GCLC GFPT1 GLRX GMDS GMPPA GMPPB GOLGA2 GOLGA5 GOLGB1 GOLPH3L GORASP2 GOSR2 GOT1 GPC4 GPHRA GPT2 GRM8 GTPBP2 GZF1 H2BC18 HABP4 HACL2 HDLBP HERPUD1 HID1 HK2 HM13 HMCN2 HMG20B HMGCS1 HOXA11 HSD17B4 HSD17B7 HSP90B1 HSPA12A HSPA13 HSPA5 HYOU1 IDI1 IFRD1 IFT172 IMPDH1 ISOC2 JMJD6 KANK1 KATNB1 KCNK6 KDELR2 KDELR3 KIAA0513 KLF15 KRT18 KRT8 LARP1B LIPA LMAN1 LMAN2 LMCD1 LONP1 LOX LPAR3 LRRC45 LRRC59 LTBP4 LTK LYSMD3 MAGT1 MAN1A1 MANF MAP1B MARS1 MBNL2 MCFD2 MCTP2 MCUR1 MED10 MED8 MESD MGAT2 MIA2 MIA3 MICAL2 MIF4GD MIS12 MLEC MMACHC MOGS MON1B MORF4L2 MPC1 MPV17L2 MRPL22 MRPS18B MSN MSTO1 MTDH MTFP1 MTFR1 MTHFD2 MVD MXD1 MYADM MYC MYDGF N4BP2 NANS NDRG1 NFKBIB NFXL1 NHP2 NHSL1 NIBAN1 NR4A2 NSDHL NSMCE4A NUCB1 NUCB2 NUS1 ODR4 OLIG2 OPTN ORAI2 OS9 OSBP OSBPL6 OSTC P3H1 P4HB PACSIN2 PAIP2B PARM1 PC PCDHGC3 PCK2 PDGFRL PDIA3 PDIA4 PDIA5 PDIA6 PDK2 PDXK PER1 PGM1 PGM3 PI4K2A PIGA PIGH PIM2 PITPNM1 PJA2 PKD2 PLA2G3 PLCD1 PLEKHA6 PLOD1 PLOD3 PLPP5 PNP POLR1E POU3F2 PPIB PPIL1 PPP1R15A PRDX4 PREB PRKCZ PRMT5 PRRC1 PRSS16 PSAT1 PSMA5 PSMC4 PSPH PTMA PYCR1 QPCTL RAB1A RAB24 RAB39B RAB3D RAB9B RABAC1 RAD9A RAPGEF2 RASSF1 RBM15B RCN1 REPS2 RGS16 RHOQ RNASE4 RNASEH1 RNF113A RNF128 RPL36AL RPN1 RPN2 RPS6KA2 RRBP1 RRP12 RUSF1 RWDD2A SARAF SARS1 SCD SCYL1 SDF2L1 SDF4 SEC11C SEC13 SEC23B SEC24C SEC24D SEC31A SEC61A1 SEC61B SEC61G SEC63 SEL1L SELENOK SELENOM SELENOS SEPTIN5 SERP1 SESN2 SETD7 SETX SF3B5 SFXN3 SH3BGRL3 SHC1 SHCBP1 SHMT2 SIL1 SLC10A7 SLC1A4 SLC22A31 SLC2A3 SLC33A1 SLC35B1 SLC35D4 SLC38A10 SLC39A14 SLC39A7 SLC3A2 SLC50A1 SLC52A2 SLC67A2 SLC6A9 SLC7A1 SLC7A11 SLC7A5 SLC7A8 SLC9D1 SLFN11 SLFN13 SMIM14 SND1 SPCS2 SPCS3 SPRYD3 SRM SRP19 SRP54 SRP68 SRP72 SRPRA SRPRB SSR1 SSR2 SSR3 SSR4 ST6GALNAC4 STARD4 STARD5 STC2 STEAP3 STOX2 STT3A STX3 STX5 SUCO SULF1 SURF4 SYVN1 TARS3 TBC1D30 TBL2 TES TFG TIFA TIMM10B TIMM17A TIMM9 TJP2 TLL2 TM9SF1 TMBIM1 TMED10 TMED2 TMED3 TMED7 TMED7-TICAM2 TMED9 TMEM120A TMEM132E TMEM165 TMEM214 TMEM258 TMEM39A TMEM41B TMEM45A TMEM50B TMX2 TPM4 TPP2 TPT1 TRABD TRAM1 TRIB3 TRIM27 TRIM5 TRNP1 TSC22D3 TSPAN13 TSPYL2 TTC17 TUBB3 TUFT1 TVP23C TVP23C-CDRT4 TXNDC11 TXNDC15 TXNDC5 UAP1 UBA5 UBE2J1 UBE2O UBE2QL1 UFM1 UGDH UGGT1 USO1 VCP VEGFA WARS1 WFS1 WIPI1 XBP1 XPOT YARS1 YIF1A YIF1B ZBED3 ZBTB5 ZC3H7A ZFAND2A ZNF165 ZNF184 ZNF227 ZNF3 ZNF300 ZNF526 ZNF555 ZNF622 ZNF70 ZNF75D ZNF778
Column: pbio.3001569.s011.xlsx-All_genes_up_in_HEK_XBP1s_ATF6-Unnamed_1

Genes (408): AACS ABAT ACADVL ADM2 ADORA2A AKR1A1 ALG2 ALG5 ALKBH7 ALOX5AP ANG ANXA2 ANXA5 ANXA6 ARCN1 ARF1 ARF4 ARFGAP3 ARFIP2 ARL1 ARMCX3 ARSA ATP6AP2 ATP6V0B ATP6V0D1 ATP8B2 ATRAID B4GALT7 B9D1 BCKDHA BET1 BTG2 BTN3A1 BTN3A2 BTN3A3 C12orf57 C2CD2L CALCOCO1 CALR CALU CANX CCDC163 CCDC167 CCNC CCPG1 CD3D CD63 CDK2AP2 CETN2 CHCHD2 CHI3L2 CHMP2A CHPF CHPF2 CIB1 CISD2 CKAP4 CLIC1 CLSTN3 COG3 COPA COPB1 COPB2 COPE COPG1 COPZ1 CORO1B COX14 COX7A2L CREB3 CREB3L2 CRELD1 CRELD2 CTBS CTSD CUTA CYTH4 DAD1 DAP DCTN3 DDIT3 DDOST DDX49 DEDD2 DERL2 DERL3 DHRS7 DNAJB11 DNAJB9 DNAJC10 DNAJC12 DNAJC25 DNAJC3 DSTN DUSP16 DYRK4 ECI2 EDEM1 EDEM2 EFNA1 EHD1 EIF2AK3 EMC7 EMP3 ENTPD7 ERLEC1 ERO1B ERP29 ERP44 FADD FAH FAM174B FAM3C FBXO16 FERMT3 FGFBP2 FICD FIS1 FKBP11 FKBP14 FKBP1A FKBP2 FNDC3A FTL FTSJ1 GABARAPL1 GALK2 GCHFR GMPPA GMPPB GOLGA2 GOLGA5 GOLGB1 GOLPH3L GORASP2 GOSR2 GRN GUK1 HAX1 HBP1 HERPUD1 HEXA HID1 HLA-A HLA-C HM13 HMGCS1 HSD17B11 HSD17B4 HSD17B7 HSD17B8 HSP90B1 HSPA13 HSPA5 HYOU1 IFI27L1 IFT27 IKBIP IL16 IL17RE ISG20 ITM2C KCNK6 KDELR1 KDELR2 KRTCAP2 LARP1B LAT LIME1 LIPA LMAN1 LMAN2 LMNA LRRC59 LYSMD3 MAGED2 MAGT1 MAN1A2 MANF MBNL2 MCFD2 MEI1 MESD MFSD1 MGAT1 MGAT2 MLEC MOGS MORF4L2 MPC2 MPG MPV17L2 MRPS14 MSMO1 MSTO1 MTDH MTFP1 MTFR1 MTURN MYDGF MYG1 MYL6 MZB1 NANS NDUFA7 NDUFAF3 NEU1 NFXL1 NOMO2 NPC2 NRBF2 NT5DC2 NUCB1 NUCB2 NUS1 ORMDL2 OS9 OST4 OSTC P4HB PAIP2B PBXIP1 PDIA3 PDIA4 PDIA5 PDIA6 PDXK PGM3 PGRMC2 PILRA PJA2 PLCH2 PLD3 PLEKHF1 PLOD1 PLOD3 PLP2 PLPP5 PNPLA8 PPIB PPP2R5B PRDX4 PRDX5 PREB PRMT2 PRRC1 PSME2 PTPRN2 QPCTL RAB1A RAB24 RAB5IF RABAC1 REXO2 RGS14 RHOQ RNASE4 RNF13 RNF181 ROMO1 RPL36AL RPN1 RPN2 RPS19BP1 RRBP1 RUSF1 RWDD2A S100A11 S100A6 SAR1B SARAF SCFD1 SDCBP2 SDF2L1 SDF4 SEC11A SEC11C SEC13 SEC22B SEC23B SEC24C SEC24D SEC31A SEC61A1 SEC61B SEC61G SEC63 SEL1L SELENOF SELENOK SELENOM SELENOS SERF2 SERP1 SERPINF1 SF3B5 SGK3 SH3BGRL3 SHC1 SIL1 SIRT2 SIT1 SLC10A7 SLC1A4 SLC30A5 SLC30A7 SLC33A1 SLC35B1 SLC35C1 SLC35D4 SLC38A10 SLC39A11 SLC39A14 SLC39A7 SLC52A2 SMIM14 SMPD1 SND1 SNPH SPCS1 SPCS2 SPCS3 SRM SRP19 SRP68 SRP72 SRPRA SRPRB SSR1 SSR2 SSR3 SSR4 ST6GALNAC4 STARD4 STT3A STT3B STX5 SURF4 SYTL1 SYVN1 TAP1 TAX1BP1 TBL2 TCEAL8 TCEAL9 TCTA THAP5 TIMM17B TIMP1 TM7SF2 TMC6 TMED10 TMED2 TMED3 TMED5 TMED7 TMED7-TICAM2 TMED9 TMEM165 TMEM179B TMEM205 TMEM208 TMEM214 TMEM243 TMEM258 TMEM263 TMEM39A TMEM41B TMEM50B TMEM59 TMT1A TMX4 TRABD TRADD TRAF3IP2 TRAM1 TRAPPC1 TRAPPC6A TRIM16 TRIM5 TRPV2 TSPYL2 TTC17 TVP23B TXNDC11 TXNDC15 TXNDC5 UAP1 UBXN4 UFM1 UGDH ULBP2 UROD USO1 WARS1 WBP1 WDR45 WDR83OS WFS1 WIPI1 XBP1 YIF1A YIF1B YIPF2 YIPF5 YPEL5 ZFAND2A ZNHIT1
Column: pbio.3001569.s011.xlsx-All_genes_up_SupT1_XBP1s_ATF6-S7_Data_List_of_all_genes_that_were_upregulated_in_SupT1DAX_cells_for_XBP1s_ATF6_vs_Basal

Genes (407): AACS ABAT ACADVL ADM2 ADORA2A AKR1A1 ALG2 ALG5 ALKBH7 ALOX5AP ANG ANXA2 ANXA5 ANXA6 ARCN1 ARF1 ARF4 ARFGAP3 ARFIP2 ARL1 ARMCX3 ARSA ATP6AP2 ATP6V0B ATP6V0D1 ATP8B2 ATRAID B4GALT7 B9D1 BCKDHA BET1 BTG2 BTN3A1 BTN3A2 BTN3A3 C12orf57 C2CD2L CALCOCO1 CALR CALU CANX CCDC163 CCDC167 CCNC CCPG1 CD3D CD63 CDK2AP2 CETN2 CHCHD2 CHI3L2 CHMP2A CHPF CHPF2 CIB1 CISD2 CKAP4 CLIC1 CLSTN3 COG3 COPA COPB1 COPB2 COPE COPG1 COPZ1 CORO1B COX14 COX7A2L CREB3 CREB3L2 CRELD1 CRELD2 CTBS CTSD CUTA CYTH4 DAD1 DAP DCTN3 DDIT3 DDOST DDX49 DEDD2 DERL2 DERL3 DHRS7 DNAJB11 DNAJB9 DNAJC10 DNAJC12 DNAJC25 DNAJC3 DSTN DUSP16 DYRK4 ECI2 EDEM1 EDEM2 EFNA1 EHD1 EIF2AK3 EMC7 EMP3 ENTPD7 ERLEC1 ERO1B ERP29 ERP44 FADD FAH FAM174B FAM3C FBXO16 FERMT3 FGFBP2 FICD FIS1 FKBP11 FKBP14 FKBP1A FKBP2 FNDC3A FTL FTSJ1 GABARAPL1 GALK2 GCHFR GMPPA GMPPB GOLGA2 GOLGA5 GOLGB1 GOLPH3L GORASP2 GOSR2 GRN GUK1 HAX1 HBP1 HERPUD1 HEXA HID1 HLA-A HLA-C HM13 HMGCS1 HSD17B11 HSD17B4 HSD17B7 HSD17B8 HSP90B1 HSPA13 HSPA5 HYOU1 IFI27L1 IFT27 IKBIP IL16 IL17RE ISG20 ITM2C KCNK6 KDELR1 KDELR2 KRTCAP2 LARP1B LAT LIME1 LIPA LMAN1 LMAN2 LMNA LRRC59 LYSMD3 MAGED2 MAGT1 MAN1A2 MANF MBNL2 MCFD2 MEI1 MESD MFSD1 MGAT1 MGAT2 MLEC MOGS MORF4L2 MPC2 MPG MPV17L2 MRPS14 MSMO1 MSTO1 MTDH MTFP1 MTFR1 MTURN MYDGF MYG1 MYL6 MZB1 NANS NDUFA7 NDUFAF3 NEU1 NFXL1 NPC2 NRBF2 NT5DC2 NUCB1 NUCB2 NUS1 ORMDL2 OS9 OST4 OSTC P4HB PAIP2B PBXIP1 PDIA3 PDIA4 PDIA5 PDIA6 PDXK PGM3 PGRMC2 PILRA PJA2 PLCH2 PLD3 PLEKHF1 PLOD1 PLOD3 PLP2 PLPP5 PNPLA8 PPIB PPP2R5B PRDX4 PRDX5 PREB PRMT2 PRRC1 PSME2 PTPRN2 QPCTL RAB1A RAB24 RAB5IF RABAC1 REXO2 RGS14 RHOQ RNASE4 RNF13 RNF181 ROMO1 RPL36AL RPN1 RPN2 RPS19BP1 RRBP1 RUSF1 RWDD2A S100A11 S100A6 SAR1B SARAF SCFD1 SDCBP2 SDF2L1 SDF4 SEC11A SEC11C SEC13 SEC22B SEC23B SEC24C SEC24D SEC31A SEC61A1 SEC61B SEC61G SEC63 SEL1L SELENOF SELENOK SELENOM SELENOS SERF2 SERP1 SERPINF1 SF3B5 SGK3 SH3BGRL3 SHC1 SIL1 SIRT2 SIT1 SLC10A7 SLC1A4 SLC30A5 SLC30A7 SLC33A1 SLC35B1 SLC35C1 SLC35D4 SLC38A10 SLC39A11 SLC39A14 SLC39A7 SLC52A2 SMIM14 SMPD1 SND1 SNPH SPCS1 SPCS2 SPCS3 SRM SRP19 SRP68 SRP72 SRPRA SRPRB SSR1 SSR2 SSR3 SSR4 ST6GALNAC4 STARD4 STT3A STT3B STX5 SURF4 SYTL1 SYVN1 TAP1 TAX1BP1 TBL2 TCEAL8 TCEAL9 TCTA THAP5 TIMM17B TIMP1 TM7SF2 TMC6 TMED10 TMED2 TMED3 TMED5 TMED7 TMED7-TICAM2 TMED9 TMEM165 TMEM179B TMEM205 TMEM208 TMEM214 TMEM243 TMEM258 TMEM263 TMEM39A TMEM41B TMEM50B TMEM59 TMT1A TMX4 TRABD TRADD TRAF3IP2 TRAM1 TRAPPC1 TRAPPC6A TRIM16 TRIM5 TRPV2 TSPYL2 TTC17 TVP23B TXNDC11 TXNDC15 TXNDC5 UAP1 UBXN4 UFM1 UGDH ULBP2 UROD USO1 WARS1 WBP1 WDR45 WDR83OS WFS1 WIPI1 XBP1 YIF1A YIF1B YIPF2 YIPF5 YPEL5 ZFAND2A ZNHIT1
Column: pbio.3001569.s011.xlsx-All_genes_up_SupT1_XBP1s_ATF6-Unnamed_1

Genes (235): AACS ACADVL ADM2 AKR1A1 ALG2 ALG5 ANG ANXA6 ARCN1 ARF1 ARF4 ARFGAP3 ARFIP2 ARL1 ARMCX3 ATP8B2 B9D1 BTN3A3 CALR CALU CANX CCDC163 CCPG1 CDK2AP2 CETN2 CHPF CISD2 CKAP4 COG3 COPA COPB1 COPB2 COPE COPG1 COPZ1 CREB3 CREB3L2 CRELD1 CRELD2 DAD1 DAP DDIT3 DDOST DDX49 DERL2 DERL3 DNAJB11 DNAJB9 DNAJC10 DNAJC12 DNAJC25 DNAJC3 DUSP16 DYRK4 ECI2 EDEM1 EDEM2 EHD1 EIF2AK3 ENTPD7 ERLEC1 ERO1B ERP29 ERP44 FAM174B FAM3C FBXO16 FICD FKBP11 FKBP14 FKBP1A FKBP2 FNDC3A FTSJ1 GABARAPL1 GALK2 GMPPA GMPPB GOLGA2 GOLGA5 GOLGB1 GOLPH3L GORASP2 GOSR2 HERPUD1 HID1 HM13 HMGCS1 HSD17B4 HSD17B7 HSP90B1 HSPA13 HSPA5 HYOU1 KCNK6 KDELR2 LARP1B LIPA LMAN1 LMAN2 LRRC59 LYSMD3 MAGT1 MANF MBNL2 MCFD2 MESD MGAT2 MLEC MOGS MORF4L2 MPV17L2 MSTO1 MTDH MTFP1 MTFR1 MYDGF NANS NFXL1 NUCB1 NUCB2 NUS1 OS9 OSTC P4HB PAIP2B PDIA3 PDIA4 PDIA5 PDIA6 PDXK PGM3 PJA2 PLOD1 PLOD3 PLPP5 PPIB PRDX4 PREB PRRC1 QPCTL RAB1A RAB24 RABAC1 RHOQ RNASE4 RPL36AL RPN1 RPN2 RRBP1 RUSF1 RWDD2A SARAF SDF2L1 SDF4 SEC11C SEC13 SEC23B SEC24C SEC24D SEC31A SEC61A1 SEC61B SEC61G SEC63 SEL1L SELENOK SELENOM SELENOS SERP1 SF3B5 SH3BGRL3 SHC1 SIL1 SLC10A7 SLC1A4 SLC33A1 SLC35B1 SLC35D4 SLC38A10 SLC39A14 SLC39A7 SLC52A2 SMIM14 SND1 SPCS2 SPCS3 SRM SRP19 SRP68 SRP72 SRPRA SRPRB SSR1 SSR2 SSR3 SSR4 ST6GALNAC4 STARD4 STT3A STX5 SURF4 SYVN1 TBL2 TMED10 TMED2 TMED3 TMED7 TMED7-TICAM2 TMED9 TMEM165 TMEM214 TMEM258 TMEM39A TMEM41B TMEM50B TRABD TRAM1 TRIM5 TSPYL2 TTC17 TXNDC11 TXNDC15 TXNDC5 UAP1 UFM1 UGDH USO1 WARS1 WFS1 WIPI1 XBP1 YIF1A YIF1B ZFAND2A
Column: pbio.3001569.s011.xlsx-HEK_and_SupT1_up_XBP1s_ATF6-S7_Data_List_of_genes_upregulated_in_both_HEK293DAX_and_SupT1DAX_cells_for_XBP1s_ATF6_vs_Basal; pbio.3001569.s011.xlsx-HEK_and_SupT1_up_XBP1s_ATF6-Unnamed_1

Paper: PMC8906867
